Gene lists read by software from the paper's tables and supplementary files (Rummagene). Names were converted to human gene symbols, whatever the organism studied; row order is not kept.

Genes (40): RPLP0 VDAC1 CAP1 ATP1A1 HBA1 SLC3A2 SEC13 TARS1 SF3B2 XRCC5 STT3A HNRNPA2B1 GMPS PDIA6 TAGLN2 HNRNPA1 XRCC6 LMNB1 GANAB HSPE1 ERP29 HNRNPM NASP ANXA2 MDH2 MTREX PABPC1 SF3B1 RPS16 ALB LRRC59 HBZ DDX3X PARP1 CCT3 RPN2 HNRNPK KRT19 PRDX1 PSMC3
Column: fonc-10-569668.nxml--Unnamed_4
Caption: members of the hnRNP (heterogeneous nuclear ribonucleoproteins) family and three of them up-regulated ( **Table 2**)  MS-proteomics analysis resultsGene symbolHNRNPKDDX3XPARP1XRCC6GMPSHNRNPMHNRNPA1PRDX1LRRC59NASPLMNB1SF3B1XRCC5HBZCCT3PABPC1TARSPSMC3SF3B2TAGLN2KRT19CAP1MTREXSEC13RPLP0MARSPDIA6GANABANXA2ATP1A1RPS16MDH2ALBERP29SLC3A2HBA1HNRNPA2B1RPN2STT3AVDAC1HSPE1

Paper: PMC7719789
